Source: Rummagene, which extracts columns of genes from supplementary tables. Genes are given as human symbols even where the study used another organism, and not in the table's order.

Genes (10): CCL13 CCL2 IL10 IL15 IL17A IL2 IL5 IL6 IL7 VEGFA
Column: IMCB-98-549-s001.docx-0-Supplementary_table_I1_Soluble_biomarkers_investigated
Caption: Furthermore, as defining biomarkers for MS remains elusive, we have investigated a panel of **1**  Supplementary Material  Click here for additional data file

Paper: PMC7496724
